Paper: PMC7419180
Gene lists read by software from the paper's tables and supplementary files (Rummagene). Names were converted to human gene symbols, whatever the organism studied; row order is not kept.

Column: 13053_2020_Article_148.nxml--Gene
Caption: average age of pancreatic cancer diagnosis of this population was 60.3 years (SD = **1**)  Clinical History of Patients with a DDR- related Pancreatic CancerBRCA1ATMBRCA2FANCCPALB2
Genes (5): ATM, BRCA1, BRCA2, FANCC, PALB2
